Source: Rummagene, which extracts columns of genes from supplementary tables. Genes are given as human symbols even where the study used another organism, and not in the table's order.

Genes (39): IGF1 RET AQP4 IGF1R SMAD2 TP53 OTX2 BRINP3 IGSF1 BMPER HRAS PTEN DLC1 IRS4 COL2A1 HIPK2 BCL6 IL2 DLG2 MDM2 B2M NELL1 MTMR9 RUNX2 EDNRB TANGO2 KIT IL6ST FBRSL1 CDC73 GHR MAP2K2 CXCR4 MTMR7 HMGA2 FGFR2 MYC FGF9 MARCO
Column: 12864_2019_5531_MOESM5_ESM.xlsx-Table_S4-Genes
Caption: We updated the annotation for all 34 loci (Fig. 2 and Additional file **5**)  Table S3. Updated and expanded annotation of canine osteosarcoma GWAS loci. Table S4. Gene list for biochemical pathway and transcription factor (TF) binding site analyses. Table S5. Full results of combined biochemical pathway and TF analyses of Table S4 genes (DAVID, Huang et al., PMID: 19033363; PMID: 19033363). Table S5-trim. Table S5 trimmed to only include categories associated with the 13 canine genes likely to be associated with germ line risk of osteosarcoma. (XLSX 214 kb)

Paper: PMC6425649
